Paper: PMC12874839
Source: Rummagene, which extracts columns of genes from supplementary tables. Genes are given as human symbols even where the study used another organism, and not in the table's order.

Column: 42523_2025_514_MOESM1_ESM.docx-0-Gene
Genes (6): CLDN1, CLDN5, GAPDH, TJP2, OCLN, CLDN3
